Source: Rummagene, which extracts columns of genes from supplementary tables. Genes are given as human symbols even where the study used another organism, and not in the table's order.

Genes (8): DNMT3B, EZH2, HDAC4, KAT2B, KDM5B, MEF2C, SMYD1, SMYD3
Column: CAS-110-1232.nxml--Gene
Caption: We performed a computational analysis of transcriptomic data from a set of **1**  Modulated genes coding for epigenetic players in breast cancer tissuesEZH2HOTAIRSMYD3DNMT3BKDM5BHDAC4MEF2CKAT2BSMYD1

Paper: PMC6447846
